Paper: PMC5456775
Source: Rummagene, which extracts columns of genes from supplementary tables. Genes are given as human symbols even where the study used another organism, and not in the table's order.

Column: materials-09-00464.nxml--Gene_Sym
Caption: genes. Among these mutations, seven were missense mutations and the rest were silent mutations (**Table 3**)  Target variants of high-risk cSCC no. 2 specimenPIK3CAFGFR3PDGFRAKDRAPCEGFRCDKN2ARETFGFR2ATMHNF1ARB1
Genes (12): PDGFRA FGFR3 RB1 RET ATM EGFR CDKN2A PIK3CA FGFR2 KDR HNF1A APC
